Paper: PMC5670244 (part 4 of 24)
Source: Rummagene, which extracts columns of genes from supplementary tables. Genes are given as human symbols even where the study used another organism, and not in the table's order.

Column: 41598_2017_15221_MOESM6_ESM.xlsx-GlattOut-Unnamed_39
Caption: The constructed network contained 21**5**  Supplementary Table 5
Genes (1932): CD96 OSBPL2 USP8 HK3 SMC5 CMAS MRPL37 XPO1 RFC2 ZNF267 CDC73 LIG3 PPP2CA NAA25 PNPLA8 EPS15L1 SEC62 ATP6V0C VMA22 GRSF1 TMEM91 U2SURP B9D2 GHITM CTBP2 PDSS2 GP6 ZWILCH TRIB2 IFT57 CDC23 KPNB1 ZFR RUFY1 PPP1R15A TP53INP1 CAP1 TRADD MRPL43 PTEN ZNFX1 ZSWIM6 DIS3L RAB8B REPS2 EXOG HNRNPA1L2 FAS RAB4A PTPN2 VARS1 MAP4K4 MTRES1 LYST GNAI3 DYSF PAK2 FAM120A ESYT1 FKBP8 MAP3K5 GGCT RPL12 MBOAT2 RPS27A USP3 TTC39B RAB18 SIGIRR PALB2 NADK ATP6V1A MTA2 SNRPE MIDN GK ZNF467 EP300 C18orf32 BIN3 TGFA NUCLEOLIN COG7 TGFBR3 TCHP RAB5B ICE2 MGA SERPINA1 FLII SNAPC2 BRWD3 S1PR4 MDC1 TNPO2 HECW2 THOC6 EMILIN2 BRD4 OTUD5 MYL12B VAV1 ZNF600 HNRNPH2 ZBTB1 WAC ZDHHC12 RPL19 VAMP7 GALNT4 CLASP2 MBOAT7 CSF2RB TIMP2 EOLA2 RAB1B CBX1 GGT7 DCAKD SBNO2 SEC61G DKC1 PLEKHA1 KLHL21 EHD1 LILRB4 LRRFIP1 SH3BGRL3 CES3 HCK PHIP DNAJC10 MS4A6A P2RX5 DROSHA NSD3 PTGDS RHBDF2 METTL22 CALM2 MAP1S PTPN6 TXNL4A MAP4K1 DHX15 SSBP1 STAT5B PACC1 SLC35B2 CFL2 XRCC6 JMJD6 RNF19B EBNA1BP2 RNF130 ARHGAP27 RPS4X RAB11FIP1 NAA60 ZNF148 H3-3B PEAK3 DONSON DIP2B RPL36A TTC3 CDKN2D KLF12 GSDMB PCCB EMG1 ST3GAL2 SRGN SNX27 STAT4 ETS1 PPP2R5C PFDN4 HEATR1 BLMH TMEM62 DDIT3 ORC4 RNFT1 MDM2 HDAC5 HMOX2 SLC12A6 SLC25A40 GLT1D1 CLDN9 ZNF213 S1PR1 OSBPL9 PLXDC2 ZRANB2 CNOT1 NAA20 OMA1 RASGRP4 FCRL1 MOB1A SLC11A1 DRAM1 TMEM179B E2F5 BCKDK SF3A3 PRPF39 RTTN DPEP2 RAB11FIP5 PACS1 SBDS SLC25A44 DERL2 PYCARD RPL24 DMAP1 TNFRSF14 PPIP5K1 SYT11 EIF2B5 POLL GMIP ZNF551 IL17RA VASP SPAG9 CKAP2 METTL16 PNMA1 SHOC2 CEP44 SNX1 SH2B1 RPL35 SCAF11 SUPT4H1 FAR1 PTPRCAP SOS2 ZNF275 IFFO2 KRABD3 OSBPL5 NPEPL1 SAMD3 RALGAPA2 RPSA PBX2 PPP4C MAFB CTDSP1 GEMIN4 PIGQ SUSD6 B3GAT3 RARA DCAF16 TIMM13 NHP2 DDX24 TTC21A MTG2 BTRC DBNL TBC1D10A IKZF3 UBE3B FAM3C MPHOSPH9 DDHD2 RPL7A TRIB1 TRUB1 OAT GDI1 E2F3 SCAF1 LUC7L3 TSEN54 NSA2 RGS2 GPAM ST8SIA1 CD93 RAB8A NDRG3 EXTL2 MRPL45 TFRC ERCC4 STIP1 LTBP3 SACS TOMM70 PLXNB2 SCPEP1 IL1RAP ICOSLG RASSF2 TRIM44 ZKSCAN3 SDF4 KDM4C NFX1 SPTY2D1 HIPK1 RHEB SSH1 PMVK MTR ZNF121 FBXW5 STIL USP49 FBRS NUS1 WDFY3 TNNI2 WASHC4 CAPZA2 XPO6 RRAGB IRF1 RBM23 TMEM40 FMNL1 ZNF274 RCOR1 SLC19A1 ENOPH1 PHC2 TIMM8A PA2G4 PRR19 EBF1 CFAP58 ST3GAL5 NUP42 FHIP2A TSNAX DVL2 CLOCK ZMYND11 PIGP LPCAT2 THOC2 PXK NEIL1 GSTP1 UGP2 BRD9 TLE3 UBXN1 FBXO38 PTPRC INTS6 ZNF512B YDJC MRPL49 DEF8 MAP3K2 SIRT7 RNF149 SMNDC1 PECAM1 ATR H2AC6 RERE BRIX1 PKD1 KCTD15 POLG2 NOL9 FIG4 TUBB ZNF510 PDLIM7 POLR2L RPL7 IARS1 OTUD1 PRMT3 PRR12 SMCHD1 PEX3 PRKCD SUMO1 PKIG MAP4K2 DPP8 MRPL50 ZNF285 STOML1 VPS41 EXOC2 PM20D2 RPL15 ZSCAN18 CIAO3 ZNF44 LAT2 PSME1 USP4 PHACTR2 HSPE1 USP9Y TMEM127 GRPEL1 SLAIN1 MKLN1 SLCO3A1 CAPZA1 STX17 IFFO1 NLRP12 BTBD6 MTCP1 FAHD2A FRAT2 RPS14 USP11 ZNF32 TRAM1 SF3B4 KNOP1 PITPNA PEBP1 JMJD4 RRAS TAPBP MOSPD2 ZFYVE16 DENND3 LMBRD1 TSC2 RHBDD3 USP5 TOR1A UBE2G2 NOB1 KPNA4 UBE2O RPP38 ITPR3 NIFK NUFIP2 CAMTA2 UPF1 DDX18 SNX17 TFDP2 DHX40 MRPS21 ZNF507 TBC1D23 PHB1 PRPF40B LETMD1 NACC1 OGDH GATD3 FCAR MAP3K8 RHOBTB3 MED1 TRAK1 GCLC KTI12 AQP9 CR1 TMEM69 SPPL2A SNX13 IL6ST TSPYL2 RP2 MRPL2 NUP210 EXOC6 CREBBP PDHX JMJD8 SNRPG PCDH9 TAX1BP1 FLOT2 TAOK3 INPP5E TMEM135 CCM2 RAB11FIP4 YTHDF3 XPO4 NUP188 ZGPAT VPS4B NCALD EXOSC2 VTA1 VAMP8 DCP2 NDUFB7 KMT2E TMEM192 PES1 ZBTB5 UBE2J1 CCNC PRRC2A CCND2 PPP1R18 PRPF19 NOD1 TXN2 SHMT2 MTF1 NEDD9 EBAG9 LGR6 RTN3 FSAF1 DPH6 RPS6KA1 ZC3H12C PCBP1 FASTKD3 PACRGL XPOT PTPN4 FUBP1 ZNF106 ITGB3BP PPM1A IL21R LTN1 DGKA TRIM38 PPM1B MAML1 TFE3 SPATA13 PLEKHO2 POLR3A DPH5 RAB2A MED13L LTBR DHX29 MTREX NOLC1 SUZ12 POP1 SPOPL IGF2R SLC24A1 USP19 MXD3 ZBTB7B FLYWCH1 TMEM109 SLAMF7 HCLS1 GRK6 IP6K1 ZNF396 NDUFA7 VSIR DCAF1 FCRLA NDUFV1 MTCH2 COLGALT2 TRAPPC1 TNFRSF13B RRAGD RNF44 RAB7A RPL17 ADGRA3 RAB22A RRM2B FAM53C CAMK2G SLC38A9 NTHL1 TBC1D32 CNN2 BROX PTPRK CCNG2 MYO1F RAB40C ZMYM4 PREB SF3B3 SHPRH MEGF8 LAMP2 RETREG2 PCID2 PPP3CC GALNT1 PARK7 ZNF592 TLR8 LIG4 CD3E RCC2 TTC7B RPL3 BRI3 POM121 PAX5 NIT2 ST6GAL1 YTHDC1 MEMO1 RPL31 ING3 BTNL8 ROBO3 PEAR1 RGS19 MPHOSPH10 HPS3 G6PD LACC1 UFC1 PRELID3B ULK3 RIN3 RPS6 EEF2K NIBAN1 GPS1 CTPS2 MFGE8 NDUFS8 LSP1 LRRC41 NQO2 EIF2B1 GNAQ LSM10 SUGT1 MYH9 NAGA POGLUT3 INKA2 ZNF559 WAS UTP18 STX3 GABARAPL1 RAB5C CRLF3 HOXB3 CEMIP2 RHOG RFX1 CYFIP1 UBE2E1 JRK URGCP HCAR3 RPL23A FGD3 ZNF460 ZNF23 CCNDBP1 LRCH4 USP16 OS9 CD300LF PACSIN2 GGA1 PRKX NPLOC4 RSL24D1 XBP1 NCOA1 RAB35 CXXC1 DIPK1A TMF1 ZFYVE27 CYP20A1 DUSP28 LRRC40 SP3 CTBS NEMF DPH2 HADH TTLL1 IRF2 TRNAU1AP PPARD EIF4B FTL ICAM3 TMPRSS13 ZNF638 TNFRSF10C HACD3 MAPK6 LSM14A GBE1 MXD4 TLK1 TRIM27 CRY1 WDR26 ZNF451 NOSIP DENND10 MFSD1 CROCC G3BP1 RCN3 SLC4A7 COXFA4 PPA1 ZNF146 SNX5 MATR3 MAP3K20 SKAP1 POLE3 SLAMF6 CWC25 XPC PYCR3 ERV3-1 VMP1 TCEA1 UBA1 CXCR1 NCF4 KDM6A SLC25A29 NOA1 RDH13 PARP1 RUVBL1 TPI1 MEFV FMO4 NUAK2 FCHSD1 PGD MYLK3 HACD2 PYGB PIGK SDCBP FURIN UBR1 CNTRL UTP25 STK39 UQCR11 TMEM229B MRPS14 NLRP1 HEXB GOLGA8B VNN1 RASGRP1 PRUNE1 EEF2KMT TENT2 TMEM150B FRA10AC1 RPLP2 ZNF226 ITPRID2 RAB33B CCR9 HMGB1 METTL3 CBX5 ARHGAP30 SMU1 RUNX3 CLEC4E PLOD3 ZCCHC3 DHRS13 NHLRC2 RAP1A TSN COX10 SLC15A3 FCGRT RPS12 TRAPPC11 PLXNC1 EID1 CHIC2 MTHFD2 TNIK BOD1 SNAPC5 ZNF587 MRM1 EIF2B4 ARV1 NRBF2 IFNGR2 P4HA1 GMPPA HMGB3 ZNF76 NDUFAF1 OSBPL11 PRKACA GGA3 SETD2 SCML4 UNC13D MAP1LC3B2 HSPA9 DDB2 MVP MYL12A TRAF5 CENPO ITPRIP ZNF22 RIMS3 TSR1 RABEPK MMP17 RAD23B TAF9 DNMT1 USP45 HDAC6 PRDM8 KRI1 PLBD1 CEACAM4 PTAFR RBBP5 SEC14L1 ZNF583 SMARCAD1 TUBA1A ZNF345 NBEAL2 SBF1 GAS7 KLRC4 NFKBIB NUCB1 UNK IFT80 MTMR14 NBR1 S100A9 CAPZB MCPH1 SCYL3 TBC1D12 CHMP5 TTC28 PISD HNRNPH1 MPI IFRD1 FBXO25 PIP5K1C CMTM1 CREB5 WBP2 USP28 PRMT9 FBLIM1 CNIH4 RAB5IF ISCA1 PRF1 KRT10 NSMCE4A STAB1 SPRY3 TRIM58 DBT FANCF ITPR2 CPEB2 PTAR1 HNRNPDL GTPBP4 BUB3 STX2 CSF3R SETDB1 RIN2 OFD1 NPC1 KIN WDCP SETD1B USP1 SMURF2 DCP1B SPON2 KDM3B KLRC4-KLRK1 PREP CXorf38 SPEF2 PSAP FGD4 MEPCE PSMB3 KLRK1 DTYMK NUP205 GNS SSRP1 CUL4B RPS7 LASP1 PMS1 GATA1 PARP11 ZCCHC10 PURA ZNF337 PIN1 RRP8 HNRNPK RPS19 SLC41A3 CLTC FOXO3B STX6 RSPH14 PPP4R3A NPRL3 SPPL2B TET3 CD14 HSDL2 SELENOO IBTK NKTR RIOK3 CHIC1 LCK PRR14 NKIRAS2 ABRAXAS2 CYRIA RMND1 RNF34 ATP6V0A1 SNX22 RPS28 CYP2U1 USP33 EXOSC8 MRPS2 CARNS1 FKBP15 RELB HPS6 ZNF140 PCMT1 TTLL3 PIGW PSMB2 SNX3 RXRA ARF5 CEP83 ARPC1B HADHB PPP1R8 NKAP BNIP3L ENO3 PADI4 SLC38A1 KCNJ2 CMTM2 HSD17B10 PLP2 MTOR MRPL16 SEC23B CDK19 RBP7 SLC29A3 RAB11FIP2 STAT6 MEGF9 SAMD8 RALB BCL6 MYL6 KIF23 TRIM8 PIP4P2 FAM120B RGS9 NOL11 RANGAP1 MAPK13 SLC16A3 NIPBL PYHIN1 TRIP11 MAU2 MSL1 TMBIM6 GLB1L MIER1 NDEL1 JDP2 SLC44A2 FPR1 RORA MIS18A RPL4 ARRB2 TAF1A WDR48 ZNF790 RPN2 RHOA DNAJB6 NECAP1 DNAJC19 TSG101 PYGL SRSF8 IKBIP MGLL UBE2R2 SLC9A9 MMP19 MLF2 SF1 RBMX LANCL1 GLI1 MTX3 CD81 MYH7B SNX11 HMGCS1 NR1H2 TIMM22 GLTP SIAH1 INTS13 SIRPB1 GRN QSER1 GPR18 FNTA TNNT3 TALDO1 ZNF236 DTX3 CENPC LRP10 CYCS CAB39 RNF19A CNOT9 PLA2G12A TOR1AIP2 PPP1CC NUP37 PLRG1 CEBPZ NRIP2 TSSC4 LY9 IPO7 TXNDC9 PELI1 ZNF248 RASGRP2 SASH3 PILRA RAC1 QRSL1 GABARAPL2 VBP1 ZC3H6 CCDC88C TOM1 TULP4 TMEM45B NUDCD3 MCU MALT1 STAT2 RBMS1 ZNF644 WWP1 POLD2 THTPA TTC33 SLAMF1 RGS14 THAP12 THAP3 EVL GSTM4 TPD52 RFX7 FYCO1 VPS13C SMC2 KIAA1143 SGK3 HACD4 USP7 IDS SMC3 MARK4 RWDD1 RHOF CCDC30 NANS CCT4 POFUT2 THOC1 MBD6 GOPC CLEC4D ZBTB34 TKT THAP1 NCF2 CA11 NME3 PSMA6 GPN1 CCT7 SNRNP70 ZDBF2 KLHDC3 SYNCRIP CMTM6 KIAA0232 RNF114 SH3KBP1 SETDB2 PDZD11 PKN2 SF3B1 IMPDH2 PDK2 PLEKHB2 FLT3LG ZNF780B PTMA LATS2 OPTN FBXO5 PPP4R2 POLD1 MAP2K3 HIVEP1 ZER1 MAST3 SCRIB MRPL15 TMEM161B ZBTB6 MNAT1 GTPBP10 BEST1 CTSD CYRIB GRPEL2 CD52 FSTL3 ZNF318 ATOSB ELK4 PRNP PMF1 ZNF594 SLA2 STRN4 THBS3 TTF1 TMX1 SLC25A19 LRPAP1 SHLD2 RPS4Y1 RANBP6 ORC5 EDEM3 PIGO RFXANK WDR13 PFKFB4 PITPNM1 UBAP1 SEC31A PGK1 MCF2L OGFR MRPS33 PTCD3 CPLANE1 RAMAC METTL2B PARP6 ZBTB26 NDUFS4 MNDA CARD8 HSF2 PSME2 WDR89 MORF4L1 F11R PROK2 SEMA4B LARS2 DNAJC18 CYBRD1 MRPS24 CLEC18B VIRMA KIF3C UFSP2 SSH2 RNF145 EXOSC10 RAN FCHSD2 SIGLEC7 RPS8 KLHL8 TCIRG1 PTBP3 TRERF1 ZAP70 FAM50B TAF5 VKORC1 HIBCH RALGDS ZEB1 RNF121 TBL2 NEK7 MOB3A SDAD1 GYG1 SCFD1 LRRC4 SNW1 HCFC1 NTNG2 TDRD9 TSPAN9 STXBP2 NACA PAQR8 RIPK1 STMN3 AIRIM POLR2G RAD54B NUBP2 TOMM20 NOC2L EXD3 USP25 PPHLN1 NUMB ADGRG5 ZNF839 FNIP1 GABPA SSU72 MLKL PCYOX1 SMARCA5 FEM1C RANGRF SFT2D1 NUFIP1 FAM76A DYRK2 ZNF382 SCAMP3 YWHAE RHOH NUP98 CCDC125 TRIM32 TDRD7 SPAST ZMAT5 SOCS5 IL5RA PDS5A UBR2 S1PR5 NPM1 HP LCN10 TRMT1 RAB32 ST8SIA4 TATDN1 PGAP6 C3orf62 STXBP3 MYO9B TADA1 MIER3 TNRC18 TSEN34 RGL2 SUB1 MGAT1 UTRN LSM2 CDA MED10 WDR35 RPL5 SMUG1 KRR1 UBXN2B RPL32 ELAC1 PPP3R1 TAF2 PCTP C5AR1 TYK2 KIFBP TSC22D4 ZNF717 NUP85 ANXA11 HRH4 LIPN PIK3R6 CEACAM3 DAP SH3BGRL2 TGDS SMARCE1 SLFN11 STAT3 GPATCH4 PGRMC2 SMG9 SSR3 SCYL2 ZNF654 VRK2 LRP3 NPEPPS UBN1 IFNGR1 LONP1 CENPL RIC3 ZBTB24 MKNK2 WDR27 GAA SH2D2A ZNF516 C5orf24 GCC1 ZNF385A PIK3CD RGS6 POT1 ZFHX3 CYB5B NEK1 RAD50 CUL4A IL1R2 PLAC8 KPNA3 ELMO3 HCST GNG11 PRPSAP2 SVIL USP32 GHRL MYPOP DCAF17 CIP2A RAD54L2 RASSF1 TMUB1 IQGAP1 MICAL2 PPP1R10 RAD17 ARRDC1 STN1 NUDC SURF2 ZDHHC20 MECR TIMM17A DCTD VNN2 TOPORS NAIF1 TRAPPC8 GGNBP2 CANT1 RPS13 ZNF160 PPP6R2 RIT1 DMXL2 STK40 NRROS NSMAF RFC5 CTNNBL1 GLOD4 UQCRH SPI1 FKTN BLOC1S2 QPCT OTX1 IQSEC1 FYN ETF1 GLO1 MTMR6 TYMP PRMT2IP METTL2A ORC6 CHMP1B PTGDR HIPK3 PCIF1 ZMYM2 COTL1 TMED2 MRPS35 MYD88 YPEL3 SIRT1 WWP2 TBPL1 TMEM63A CASC3 KCNQ5 TMUB2 SH3BP5L SMG7 HLTF LSG1 RPL22 MRPS12 VAMP5 FOXO3 ASCC3 MMAB PAQR6 GEN1 LAPTM4A SLC7A6OS CNOT3 ERBIN TARBP1 SAP30L PBX4 SNRPB2 HNRNPA2B1 RPS21 HPS4 KREMEN1 IRGQ SLC66A3 SCAF8 ATP6V0E1 NCOA2 ERCC1 DCTPP1 GET4 NIPA1 DPH3 FNDC3B PDCD11 TREML1 KIF13A ZNF302 TBC1D10B KDM6B USP37 FOSL2 BACH1 ZCRB1 SNX10 CYP4F3 PLCG1 UFL1 UBA2 PRPF38B USP20 GNB2 PIK3R1 DYNC1LI1 DGAT2 RXYLT1 VDAC2 RPL29 PPAT ZNF800 EXOSC7 POMP CDC42EP2 SOD2 SKIC3 METAP2 TLR1 HPS5 CCDC51 LETM1 TRAPPC2 PRKCH RNF139 CASD1 C2orf42 RPL36AL MINPP1 HSBP1 RAB1A OLA1 FLOT1 TMEM184C VCAN KRIT1 CCDC25 CFAP44 SEZ6L MATK CARMIL2 COIL YTHDF2 POLR3E KMT2A ZNF827 SREK1IP1 GOT1 IMPDH1 SLC12A9 PPIA DNTTIP1 GAB2 TBCA PGLYRP1 RBMS2 ROCK1 SIGLEC8 RPS15 SELENON PTBP2 TMEM267 TMEM33 KDM7A ARID3B PHF12 TMCC3 ZFC3H1 RBBP4 ZRANB1 ULK1 NDST1 RNF123 SERBP1 ITGAM PPP1R3B STAG2 TUBA8 RNPEPL1 HSPA4 MANSC1 RAB21 PHF21A SLC25A38 DNAJC11 SH2D1A NUP58 GSAP GTF3C3 NOP56 PLPPR2 FFAR2 LARP1 NIN YIPF3 SUPT7L GABPB2 LYN TUBG1 EDRF1 ARL11 FBXO46 DENND5A ZNF609 TASOR2 TBC1D10C RBBP7 MAP2K4 JPT1 ATAD5 GPR68 KPNA6 ZBED4 MED31 PEDS1 COX18 DDX52 HARS1 XRCC3 YWHAQ UBQLN2 PRR13 TCN1 UBE2A C9orf78 KCNE3 FBXO31 TNFSF10 MZT2B ITGB2 SP110 DAZAP2 KDM4B SLC43A2 LPIN1 OXCT1 TRIM16 SNAPIN UBE3A CFLAR SCN1B PXN TRAM2 RELA CSTF2 HOXB4 TWF2 VTI1A RSAD1 SLC39A8 GATC SNRPF PRKAR1A GFM1 DNAJA1 BAZ2B TMOD3 NFIL3 IRAG1 GPSM3 MMADHC SLC41A1 GPR160 RPL11 PRSS33 SYT2 TPD52L2 ZNF530 NDUFS7 SAMD4B IL6R SHTN1 KARS1 HYCC2 HECA CCDC47 PBRM1 ZNF254 SLC27A1 PELI2 CREB1 RANBP2 BDP1 TRIP12 LMAN2 PSMC2 MTMR10 ZFP3 TCN2 R3HDM4 PTCH1 TIMM17B RTN4IP1 DOCK11 DHX8 CXCR2 PLD1 CHMP3 SRSF7 FAM193A SIGLEC9 TSPYL1 LILRA1 ZFP62 RB1CC1 RPS6KA2 CAND1 FCER1G WDR75 SLU7 HHEX MAN1A2 TTC12 ZFAND5 HKDC1 PTPN23 TMTC2 SPAG1 FKBP1A ZNF623 MARF1 RASSF3 PARL UBE2B FBXO11 SUSD1 ATP6V1E1 ZNF12 PNMA3 TMCO1 MED9 TADA2B RBM19 BCL3 IGFBP4 ECPAS U2AF1L4 ASAP1 RNF181 NIPAL3 MAP3K3 UBTF COX11 NFAM1 DEDD2 PGAP3 SPAG7 KDM1B CCT2 ZFAND3 SETD5 TRAPPC6B SELENOM CHMP2B PIK3R5 CCAR1 RGS12 LCMT2 NRAS MARK3 SOCS4 MAPKAP1 SPN OAS1 RBM18 TBX21 GIMAP1 GPR27 STAG1 TRIM41 PLEKHB1 FAM91A1 RPS27 SLC38A12 SDF2 ZNF526 TTYH3 SLAIN2 TANK SLC30A6 TMEM87B RPL26 FOXO4 GUF1 ZNF680 RPL18 NCBP2 ZDHHC2 INTS7 GNAI2 MAEA TGFBI CNOT2 TP53I13 EAPP PHB2 CDKN2AIP EIF5B DAPK3 MARK2 ZNF746 RELCH STK25 FANCC MFHAS1 DOP1A HMGCR TMEM167A PRDX5 NOP58 CORO1C UQCRB NFE2L2 COP1 BNIP2 WASF2 IST1 IVD TUFM FTSJ1 FAM162A BCL10 MTMR3 ATP6V0D1 MTRF1 TRAPPC14 ELP4 ENTR1 LRP1 ITPKB TM9SF2 NKG7 KTN1 PTTG1IP ZDHHC18 RBM41 TOP3A VIM UBA3 LMBR1L WDR70 PHF20L1 SLC25A43 RPS20 GCA USP9X ZNF707 EIF3B PARG DHX34 PSMA1 TUT7 GMFG PEPD TMEM87A ICA1L PRR3 PREX1 EIF4A2 SH2D3A JAK1 MTDH GDAP2 RFNG SPP1 CUL3 UBE2E2 FBL ZC3H4 SP1 COG2 TFEB ZNF562 MXD1 PLXND1 PRKACB LLGL2 PPP1R12A TRIM23 LARP4 LPGAT1 CIZ1 RPUSD2 TM9SF1 KCTD7 ZMPSTE24 SPATS2 POLR2A MKRN1 TCTN1 BDH2 PNPLA7 TOR1AIP1 UBE2W SORT1 RPL27A MED13 ZNF91 AVEN SND1 IER3IP1 RAP1GAP2 NUCKS1 VAMP3 CDK5RAP1 KLHL2 TOMM34 DPP7 CDIN1

Column: 41598_2017_15221_MOESM6_ESM.xlsx-GlattOut-Unnamed_41
Caption: The constructed network contained 21**5**  Supplementary Table 5
Genes (1823): PKN2 SH3YL1 HNRNPK WDR43 C5orf24 SLC38A12 RBM47 CASD1 UNC13D SDHD PSMC4 PASK SF3B3 S1PR5 WDR11 DCAKD SLC9A1 EXOC3 RSPRY1 CD3G WDR48 NIN YES1 MMADHC OSCAR SFXN5 IL18RAP STK32C FES SNAPC2 TNFRSF10C SIGLEC8 NCOA6 MTMR1 CREBZF CEACAM3 CEBPA INTS1 NRDC PRAM1 STX7 EID1 PHIP TK2 U2SURP MLKL MTDH KNOP1 KLHL2 RNASEH2C MRPL28 SARAF ZAP70 MAP3K4 SLC4A4 OXNAD1 CYRIB RPS4X COIL PLEKHM1 TBCD KIAA0319L UFM1 CHST15 EIF2S1 NAB1 USP15 DCLRE1B FKTN BTNL8 TOMM22 THOC6 SAP30BP TMEM50B TTC7B MRPL42 CCT2 DHX8 HGS MKRN1 USP9Y KIAA0232 PRKCH RANBP6 TFCP2 ZNF550 USP49 NFATC2 PDXK GBGT1 CPAP TBCC ADGRG5 ABRAXAS1 FLII ZNF383 PUS1 MLF2 OXCT1 SLAMF6 TPD52L2 CA4 NUMB QRSL1 URGCP NFAM1 DDX24 PPP1R13B KTN1 UBE2L3 TRIM14 MPV17 STK25 HDAC6 TNIP1 PSMD6 S1PR4 CDK19 SPNS1 DEXI DLAT RPS6KA1 MTHFD1 BAZ1A SIT1 RPL30 RBM38 TOPORS RABIF SLC25A1 FDXACB1 PRKCA ZNF507 PRKAB2 IST1 PPIP5K1 WDTC1 PANX2 UPF3B UNC93B1 PAIP2 ATP6V0B SNX22 C18orf32 ST3GAL4 ZNF790 FMNL1 ZNF765 NFX1 ZNF200 CBFA2T2 DNAJC18 IPO4 MC1R SLC5A3 CD28 LTBP3 PRPF19 ZNF594 UBA1 PSMC2 RFC1 TOM1L2 P2RY13 NDUFB10 HSPA9 MTO1 GPRIN3 IFNGR1 MYBL1 NR1D1 CYB5A IDH1 LONRF1 TMX1 KLRD1 TONSL SACM1L MYC HEATR1 DHX36 VPS35 EPN2 GPR82 CHORDC1 UAP1 PECAM1 NT5C2 NIPSNAP1 CLK3 SUZ12 VRK1 TTC14 CDC16 RAB27A WDR89 RBP7 FAHD2A KAT6B ZYX PRPS2 CCM2 TAF5 EPM2AIP1 CUEDC1 CYP2U1 ZFYVE16 RAB21 PDAP1 TMF1 TNS1 RIOX1 NBAS SNX10 MACROH2A1 RP2 HSPH1 MAP4K1 PRMT9 TSG101 LDAH HCAR2 PTCD3 NFATC2IP RNPEPL1 GCA UQCRC1 PLEKHG1 RNF40 CAPZA2 CIRSR ADGRL1 HELQ MAVS GATA3 SEC61G RBMX GABARAPL1 WDR75 HSD3B7 VPS37C WWP2 RAB8B RAB3GAP2 BCL10 PKIG SATB1 SLC38A6 RUSC2 LATS2 PPP1CB MTAP CXCL1 HSPA6 RPL32 RPL13A SMC4 PPP1R12A CERT1 CDIPT PLAGL1 URM1 PLCL2 TMEM140 OSER1 RASGRF2 SIDT1 ZNF84 YARS1 SAMD4B CXCR1 UBE2B NAGA FAR1 LARP7 DOK3 KBTBD3 IGF2R CWC25 IAH1 SENP1 FAM8A1 HENMT1 MRPS34 ZMYND11 SIRT2 RAB7A RARA INKA2 TET3 ARHGAP45 RPS13 LRP10 OAT ZER1 NECAB2 GLB1 UMPS ZNF540 SLC7A11 TBX21 RBBP7 UPF1 KPNA1 LBH BNIP2 ZNF836 SRSF6 CTLA4 PRKAR2B TRAF2 FXN GNG10 NAXD ZBTB7B YIPF3 ZNF75A SUPT7L PMVK MED31 EID2B SH3KBP1 C1RL PTBP2 ZNHIT6 FGD4 SLC27A1 NUCLEOLIN PWP1 NMUR1 TMEM127 MAP2K3 CDKL5 RGS19 DPH7 HSF1 GLT1D1 IER2 IARS1 PTPRC UBE2Q2 ZBTB25 CD177 RNF126 ARFIP1 CARD11 LRATD2 MYO1F GK MOB4 SLC36A1 TRAF5 LMNB1 EDEM2 WDR18 ZNF557 DENND1A IL1RN SPRY3 CRK PYCARD PLA2G12A TAOK3 MXD3 BIN3 OLIG2 PTGR3 MRPL49 SPON2 CR1 BORA FAM53C GLT8D1 PTGS2 STAT4 FSCN1 SNRNP40 THOC1 SPSB3 TFEB PCID2 RSAD1 SEC14L1 SRD5A1 CTDSP2 CDC34 GEMIN4 NCK2 GLIPR2 SHPRH PRDX3 SPAST PURA ZNF544 NUP85 MAPK6 SLC1A5 MAP2K1 RPL9 GOSR2 NT5DC1 ZNF516 TRIM8 MAP2K4 SLC2A4RG PIP5K1B UBE2W ZSWIM6 KLHDC10 NACC1 MRPS30 ZNF582 FBRS WBP2 PTGDR2 GZMA BBS7 RPL38 IRAG1 SRSF11 ZNF106 RPS6 IFT80 PRRC2A RCN2 POLR1C PRMT2 ZNF382 ZFAND6 VMA21 NUCKS1 PDCD10 FNIP1 PREX1 RAB32 BROX FFAR2 PPP1R15A ZNF14 TMEM229B SLC30A5 PELI2 BANP PHF21A SLC25A5 TNFRSF1A PFKM COA5 G6PD IDS KBTBD2 SRSF8 CIAO3 ZFP62 YDJC SPICE1 CEP41 EXOC8 NUP155 PSMB3 PIP4K2B MAP4K4 DENND4A CAPZA1 JMJD1C SPTAN1 PRPS1 STX3 GLI1 FAM162A RHOH MAPK1 WBP4 VPS26A RAC1 LAPTM4A NDUFAF1 WNT10B RAP1B RNF13 UBR5 MYO9B OPLAH POLR3D DHX33 NIPBL MARS2 JDP2 VDAC2 TECR SOS2 TOP3B TP53INP2 PELI1 GPX7 LIPT1 MAGEH1 UBE2N RPL35 RAP1A MIIP GNAQ ZNF285 BDH1 ZMYM2 RIT1 LETM1 RFX1 DENND11 CD55 HK3 MAML1 RAB24 ZNF277 LASP1 ZNF133 PPM1A SMPD3 NCBP2 SLC43A2 ATP6V0E1 ARPC4 UBXN4 EPRS1 SH3BP5L SOD2 MTF2 RPS27L CYB5R4 PFDN4 VCP GM2A RAB5IF MAN1A2 RECQL RIN3 CREB5 SPOPL TSPAN2 TMEM267 CD93 STK40 MARF1 ARL1 ZNF276 ITPRIP REXO1 PDE3B GNL2 SUSD6 ZNF682 CNN2 HAUS2 ELP4 NOLC1 DENND3 MTR RRAGB PDSS1 UBE2E1 KPNB1 TADA1 NPDC1 PLEKHO2 RBM17 SERPINF1 PNPLA2 NR3C1 VSIR RCOR1 INMT ZNF512 SEC31B TMX4 TALDO1 LCK PRKACB MRPL35 SBNO2 EEPD1 SCN1B ZNF280D CYB5B SUPT3H KLHL25 LIMK2 CSNK1D MRTFB SPIB SNRNP27 CD58 FURIN SNUPN SAMD1 FCMR SELPLG C5AR1 CXorf38 GBE1 XRCC5 DPH3 RPL27A KCMF1 LILRA6 JMJD8 MLLT10 PAN2 RPL18 ASAH1 GOLPH3L PRKAR1A MAP3K20 SPTLC2 TC2N METTL18 RCC2 CDHR3 SCAF1 TENT4A METTL14 CYCS THOC2 KLHL20 USP9X RXRA RAB5C TECPR1 FRAT2 BLTP3B CEP128 RFNG CPEB4 ERBIN FBXL3 NUP214 LANCL1 DDB2 DNAJB4 RBSN EPN1 YWHAH RASSF2 LSS MYLK3 NCOA2 RBPJ COXFA4 EIF3B MAN2B1 PPP4R3B TRAM2 KATNIP HIVEP3 ZNF710 RPL23 ZNF12 DRG2 NUBPL SCRN1 GPR183 HNRNPR STXBP5 MAPKAPK5 RAB1A FLOT2 PDCD11 MRPL40 TMEM147 MCUB CFAP298 COX18 STAG2 PSEN1 SSB RALBP1 SNRPD3 POLR2K OGG1 PRELID3B TMBIM6 IKZF3 SYNJ1 TMEM161B RPL36 SETD1B HEMK2 DOCK9 CMAS WDCP PLOD3 SNRPB MRPS21 MATCAP1 LILRB5 SUMO2 ILF2 TBL1X LACTB FHDC1 CD96 IKZF4 GLYCTK RDX UBLCP1 ARMH3 UBA2 PLPPR2 PLAUR GFER DNAJA3 GRB2 SNRPE TRA2A TREML2 RALGDS CARMIL2 GNS RNF144A LAMA5 PIGP ITCH CNOT7 ARHGAP9 FAM120A MANBA TSPAN31 RPL19 RMND5A NDUFB11 RPL26 TBC1D9B PJA2 NDUFB8 ZNF146 SLC16A1 IKBKE NKIRAS2 MEMO1 RAD21 MFSD12 VAT1 GRN NLRP3 SNX4 CANT1 RPL18A PRPF31 IPMK RCL1 TANC2 SLC6A6 RNF44 SYNCRIP FYB1 ZNF644 DTWD2 DNAJB2 FYRD1 PPP1R3B ZNF626 NOP2 EEIG1 NSL1 DPP8 ZNF148 MPP1 RAB5B RRS1 MTMR3 REPS2 TRPS1 SRSF3 NCEH1 LYRM4 PYHIN1 MKLN1 ZNF564 FTL MCCC1 CDC50A DHRS7B TLR1 SNAP23 BRWD3 HSDL2 TBC1D14 FKBP15 RPL6 LPAR2 SNX25 RAB37 PIK3CD TMEM205 PHF20L1 ENOPH1 KIAA0753 SLC25A15 GP6 REEP4 PTPN4 CHD6 USP24 EIF2AK3 PSMC3 TPCN1 FBXO11 MNDA SPART ICE2 DDX27 RAMAC RPS15 BMS1 SART1 SLC19A1 NUP188 PTAR1 NOB1 FARSA HIRIP3 RNF114 RPL11 LRIG1 RNF24 LYN RIC3 WWC3 SIPA1 SNN HINT3 STX8 WAS DPM2 DDX3X PLEKHF1 TDP2 NCF4 VPS45 GLS RPL17 NAT10 RELB MXD4 PARP8 KIF13A SOX13 NKRF TTLL3 DCTD TTC39C NAA15 HPS5 INPPL1 KCNQ5 OCIAD2 RALB CD2 NOP58 PLPP5 PRDM8 DYRK2 G2E3 NRBF2 ZNF300 OSBPL10 GRIPAP1 PPP6C NLRP12 SLC24A1 ZNF546 TBC1D3 RGS14 RAD51B KDM3B TAF11 IPCEF1 COG2 VEZF1 MRPL48 SDAD1 SKIC8 SEC24C DENND10 MANEAL KLRG1 CDC42EP2 MPI KLHL28 PHF12 PSAP RPS4Y1 ZBTB34 SOWAHD USP47 PPM1L DDX20 SH3BGRL3 RAB3D LAX1 DIMT1 CRLF3 OTX1 ZNF808 PSMA1 GNAI2 PPM1K GPATCH2 FBXW7 RTN3 PARP12 CASC3 RNF130 USP8 PSMD1 SIRT7 VAPB TMEM222 OSGEP JAGN1 PDGFRB PTAFR YWHAQ JAZF1 GMIP ULK1 PYGL RNF26 S1PR1 HAAO SGTA BTG2 FGD3 LRIF1 NDEL1 KIN LAT R3HCC1 ICAM1 PTCH1 RAI1 MMRN1 PRR5L DHTKD1 CTBS TSEN34 DCP1B TM9SF2 ZNF485 CLASP2 TMEM87B NPM1 PKN1 KIF11 SLC30A9 ZFR NME2 PTOV1 PAPOLG TRAPPC1 DTX2 EMG1 RETREG2 MS4A6A GMFG DNAJC16 KDM6B PDS5B STK26 TBC1D19 TMCC3 TSC22D1 RHD CPD KRABD5 MSTO1 ZSCAN30 SPI1 SMYD5 SLC4A1AP MRPL32 CPLANE1 CCPG1 GMCL1 PEMT STAT6 VPS13A RAD18 TLN1 UBE3A MAST3 IDO1 PITPNM1 SLA EVL CCNDBP1 TAF4 MTHFR R3HDM4 SLC22A17 WIPF2 TMEM71 DCP2 RAB1B LHFPL2 PNPLA1 TLR7 BCL6 WSB2 LAMP2 VASP SEL1L RHOG EP300 TRAF1 BDP1 PIAS2 MRM3 RHOB SEC11A RUNX3 LONP1 FTSJ1 CEACAM4 ZNF211 GLRX3 RBM10 RNF19B ZNF207 TRAK2 LRRC4 VPS4B TMEM88 TBK1 PTMA FTSJ3 STX12 ETS1 ZNF275 VRK2 NOL11 LPAR1 RPLP0 ZNF35 RABGGTB VPS37A TRIP12 OAZ2 ZGPAT CELSR1 CDK5RAP1 TRAPPC6B IKZF2 SAMD8 ZNF577 TBC1D22A EHMT2 OTUD4 JARID2 RAB5A IRF2 ZNFX1 SH2D1B MEF2B LLPH SNX14 LRCH4 TMEM69 UPF2 RNF149 TXK TGFBR3 BBS2 PRAF2 NAA35 WIPI2 EXOC1 N4BP2 NFIL3 RETREG3 TOP2B RPL7 DEF8 METTL13 NCF2 SF3A1 NDUFV1 WAPL IFFO1 VAV1 UBR2 TMEM41B ATG16L2 FCGRT ATP6V1B2 ZNF600 ZNF22 STRADA SLC16A3 GORASP2 CSF3R GAB1 DUS1L THRA SRP68 YPEL3 LILRB4 CARD8 CRTC2 SREK1IP1 CARNMT1 C5orf63 RUVBL1 FGR PPP4R2 WDR3 ZFP36L1 DYNLT1 TCEAL8 PDLIM7 POLD2 PRKACA STAM GP9 SMARCAD1 GALNT7 PILRB STK39 TST MED13L OSTF1 PSMC5 ETAA1 SCYL1 PAFAH1B1 GNB2 SNRPD2 ATP6V0D1 NDUFB5 RPS3A TSPAN9 TSC22D4 RIOX2 PTPRCAP MORC3 CFAP20 STAT5B RMND5B ERCC5 ATAD5 ATR PDE6B TM9SF3 GIGYF1 TSHZ1 KXD1 VPS13D PAK2 RAB34 RFXANK TSNAX DUSP14 XBP1 FXR2 ITPR3 EPS15L1 ZNF780B TOX AIRIM RSRC2 ATG9A CAND1 TRAPPC14 RHOC LARP1 MYH3 TBKBP1 ZNF407 HMOX2 CEP290 IFNGR2 MKS1 GDF11 TNFRSF25 EXOSC6 ZNF880 BTN2A1 GON7 EML3 MRPS24 NUDT1 IFT25 WDR37 SEC31A UNK CXXC1 OPA3 PTP4A3 B9D2 XPO1 PCYOX1L HCK RAB11A TOR1AIP2 VTA1 MOB3A VSTM1 SKIL RNF111 SELENOM RNF145 HSD17B11 QPCT RHOT2 MRPL39 SLCO3A1 SLC25A6 UGGT2 TSEN15 ATAD1 PRR19 PI4KA TRIO CUL3 ZNF286A CXCR2 PRDX1 PXN ZNF280C PGAM5 FASTKD3 CNOT3 RPL13 ZNF813 QSOX1 DIP2B CUL2 ERGIC1 USP36 CD6 RASGRP4 SRM KIAA1586 DOCK8 SECTM1 NADK PPP1R10 PRPF38B UBE4B MTA2 ZNF385A N4BP1 MAFG STARD7 NFYA USP10 HBP1 BACH1 MDC1 RIF1 IREB2 CKAP5 LRRC8D MRTO4 GPSM3 IMPDH1 VIM IL17RA CSF2RA UBE2Q1 HPCAL4 ZNF267 FLI1 IFT46 NIPSNAP3A PRELID1 WDPCP PIGA MORF4L2 GTPBP8 SYF2 STMN1 YPEL5 TRIM25 DROSHA GSK3A EML5 TCF7 IQGAP1 HAL SLC71A1 MTRES1 PRAG1 PPIA NFE2 RIN2 FOXP4 ZBTB41 RPL7A COP1 CALCOCO1 TIPE1 PIP4P2 C7orf25 ITFG2 PBX2 PLA2G4B RBBP4 TLE4 TBC1D32 SLC12A9 PCNX3 LGALSL DDHD1 G3BP1 SACS VAV2 TMC6 PPP1R18 MIDN PLIN2 PANK3 PRRC1 ITGA4 MTREX KMT2A MICU1 MEGF9 TUBB PPP1R7 SDR42E1 PUDP SERBP1 TANK SP1 BAG4 PHF10 TOMM70 SAMD10 KDM7A TIMM17A SLC66A3 RRM1 RTKN2 GDAP2 IQSEC1 NUP205 COG7 ZNF680 OS9 NOTCH1 SNX20 DNAJC15 PPP4C ERCC1 ZSCAN29 EXOSC8 HMGB2 PMS2 DNAJC11 DDX50 ATOSB C6orf47 SLC44A2 PRKCD EXOSC9 NPC2 EIF2B5 FZD2 BPHL RBM27 MCM4 MTMR10 CHD1L STRN4 IL6R ZFYVE1 COQ10A CUL4B HMG20B WDFY3 POLE3 SDCBP FAM91A1 MSN EXTL3 GIMAP6 CCDC159 CIAPIN1 GRAP TFIP11 CCNJL MBD6 SLC27A3 TPMT UBE2K SCRIB SLC25A26 SENP7 TBL1XR1 NUP93 VMP1 TFEC GDAP1 ENO3 SUFU TOMM20 DDX60L TFDP2 GAB2 HHLA1 TULP3 SPDYE5 COQ9 PPP2R2A SLC30A7 GMPR2 TIAM1 FAM169A LRPPRC RSKR MRPS33 EVI5 TRPV2 BRD9 OSBPL2 GMPS TERF1 DAZAP2 NPEPL1 SLC35F2 YPEL1 SP3 KCTD13 PHF6 KBTBD8 KIAA0040 MARK2 TRIM58 RRM2B CAMTA2 EIF4E3 ZNF785 FAM120AOS NUAK2 CCDC9 MRPS16 MKNK2 CEP295 TPP2 UBXN2B GALNT4 CHIC1 C5orf22 DDX47 ZNF337 PPP1R15B CTU2 GOLPH3 IL11RA TMEM214 MAU2 FCGR2A PDCL3 NUDT3 RNASEH2B RSL1D1 UBL3 KLHL21 IPO5 IRAK3 DCAF17 MAP1LC3B GOT1 PRSS33 PAX5 PLEKHB2 SIRPA MBD4 MBD2 KLF7 SEC16A TMEM116 MNT LYSMD3 TTC16 SMPDL3A SLC7A6 API5 TTC28 NR1H2 H3-3B SIGIRR TMEM150B CDK6 ZFAND1 DNTTIP1 PSIP1 ARRB2 GTF2H5 PSMG2 ZNF587 TRPC4AP ENTPD5 RAB39A HDDC2 ZNF283 IFT54 PUS7 PPP3CC ESYT1 CHUK ITK DOCK5 SLC30A4 TMEM59 NUBP2 MED9 CLIP1 NF2 SLC2A3 ZNF350 MRPS2 S100A9 ZNF706 MBP KDM4B SLC40A1 PRR12 NBR1 STXBP3 CALML4 ODF2L BEST1 GDPD3 SUOX GPR141 NBEAL2 PI4K2B NUP98 ZNF37A OR52K2 PRNP BID PGD RRN3 DHX34 GIMAP7 PPM1B TAF12 IFNAR1 SRGN MTMR6 OTUB1 KLRK1 DYSF SRRM2 CEBPZ RERE TEC EDRF1 HYCC2 TP53INP1 TUBGCP2 MAPK14 SORL1 KIAA1143 SCFD1 NAP1L4 PPWD1 NPRL3 CPEB2 GRAMD1A ITPRID2 RSL24D1 NUDT21 TRAF7 USP48 MED28 GPD1L RASA2 ROCK1 MCM3 ZNF565 USP7 ZEB1 GIT2 NDUFAF4 ORC3 ELAC2 PFDN6 EPB41L3 PPP2CA CUL5 GPR157 PIK3CA TSPAN33 RPSA MALT1 NFATC3 SIDT2 DEDD2 NUP88 MED16 CMTM6 ZNF518B MPRIP TIPE2 FANCM ZRANB2 PSMB7 MBOAT7 SAR1A ERICH1 TPR CHMP2A EID3 MAFB RPL10A PPIE P4HTM UBXN1 ST6GAL1 HTATSF1 METTL9 DHFR2 RFC3 NRIP2 GNPTAB DCAF16 UHMK1 CNPY3 NCOA1 UTP25 TWF2 PPIL2 MAP1S MYH9 TRAPPC8 SH2B1 UFL1 CCNG2 TUBA4A TLR2 TUBB4B PTPRE MXD1 NAE1 PPP1R12C BLMH INTS9 ZNF91 GSTP1 RLF FKBP1A NAA25 SF3A2 STXBP2 MRM1 PARG TEX2 TFE3 MTA3 TBC1D10B SLC15A3 TCEA1 NME3 TMEM120A HINT2 JMJD4 RHOU SPN RPL5 METAP1 RABEP2 OTUD5 MSL1 ZWILCH USP4 ZNF593 TNIK FOXO3 OGT NTHL1 OSBPL9 XAF1 ZDHHC18 GNG7 ELK4 MANSC1 PHC2 IARS2 NSMCE1 MAP3K3 YIPF1 SKAP1 ATXN7L3 HNRNPUL1 EXOSC10 PSMC1 RABL2B LRRC40 PCNX1 FCHO1 ENO2 SRRT DET1 ILKAP CXCR4 ZDHHC12 ZC3H18 MRPL3 LSP1 RASSF3 KIF20B MTA1 TNRC18 SCYL2 GPD2 MED25 PLIN3 RASGRP1 IP6K1 NGDN FCRL2 VARS1 DNPEP LARS1 CFLAR RPS27 IFFO2 SHOC2 SLC35F5 PPA1 TRDMT1 SLU7 PLBD1 PILRA SLF2 SPCS2 LDHB ZNF320 STAT3 POLR3C LAT2 ZBTB2 TNFSF4 PDE4D TCIRG1 CYP2R1 SVIP SLC12A6 RGL2 NDUFA1 RNF146 NEDD9 RNF25 PIK3R5 ASB1 ZBTB5 UBE2V2 SOD1 PPIF TIGIT DECR1 CREB1 PINK1 ZNF41 CASP9 SRSF10 LRP1 NAA38 RPL21 TNS3 PRPF39 EI24 ZNF254 RAF1 PTBP3 PLXNC1 RPS21 HNRNPH1 RNH1 NEU1 PCIF1 SLC41A3 KIF5B PITPNM2 HNRNPAB TAX1BP1 TYK2 XPO4 PFKFB4 RORA NOC3L STOM ZNF621 ITGA6 GET1 CETN3 SPAG1 COQ10B ZDHHC20 LARP4 LPGAT1 RREB1 PEBP1 TNRC6B OSBPL11 TLR4 ZNF10 USP33 SLC38A1 BRD8 LTB4R MIOS USP32 RPS19 DNAAF10 DAPK2 SQOR RPL22 UQCRB ZFAND3
